Source: Rummagene, which extracts columns of genes from supplementary tables. Genes are given as human symbols even where the study used another organism, and not in the table's order.

Genes (2311): A2ML1, A4GALT, AAK1, ABCA1, ABCA4, ABCA8, ABCA9, ABCB11, ABCB8, ABCC10, ABCC3, ABCC6, ABHD12, ABHD4, ABLIM3, ACACB, ACBD4, ACOT12, ACP5, ACSBG1, ACSF2, ACTA2, ACTG1, ACVR1C, ACVRL1, ADA2, ADAM22, ADAM33, ADAMTS1, ADAMTS10, ADAMTS19, ADAMTS4, ADAMTS5, ADAMTS6, ADAMTSL3, ADAMTSL5, ADAP2, ADCY5, ADCY6, ADCYAP1R1, ADD2, ADD3, ADGB, ADGRA2, ADGRD1, ADGRL2, ADGRL4, ADGRV1, ADH1C, AEBP1, AEBP2, AFAP1L1, AGO1, AGPAT4, AGPAT5, AHDC1, AHNAK2, AK4, AK8, AKAP1, AKNA, AKTIP, ALCAM, ALDH3B2, ALDOA, ALKAL2, ALKBH1, ALOX5, ALPK1, AMACR, AMH, AMIGO2, AMMECR1, AMN, AMY2A, ANGPTL2, ANGPTL4, ANGPTL5, ANK2, ANKIB1, ANKLE1, ANKRD10, ANKRD11, ANKRD13B, ANLN, ANO1, ANO5, ANO6, ANO8, ANOS1, ANPEP, ANTXR2, ANXA1, ANXA2, ANXA7, AOC3, AP1S3, AP3S2, AP4S1, APBA1, APOA1, APPL1, AQP3, AQP9, ARAP3, ARG2, ARGLU1, ARHGAP1, ARHGAP10, ARHGAP19, ARHGAP20, ARHGAP24, ARHGAP27, ARHGAP31, ARHGAP39, ARHGAP42, ARHGAP45, ARHGDIG, ARHGEF2, ARHGEF28, ARHGEF39, ARHGEF5, ARHGEF6, ARHGEF9, ARID5B, ARL11, ARL9, ARMH4, ARPC1B, ARSB, ARSI, ARSJ, ARX, AS3MT, ASAH1, ASAP3, ASB14, ASB2, ASIC1, ASIC4, ASIC5, ASIP, ASNSD1, ASPA, ASPHD1, ASPM, ASS1, ASZ1, ATF3, ATIC, ATP10D, ATP13A2, ATP13A4, ATP1B4, ATP2A3, ATP2B1, ATP2C2, ATP6V1C2, ATP8A2, ATRN, ATRX, ATXN7L1, AURKB, AZIN2, B3GALNT1, B3GALT1, B3GALT2, B3GNT7, B3GNT9, BACH2, BAG3, BAHCC1, BAIAP2L1, BARD1, BASP1, BCHE, BCKDK, BCL2, BCL2L13, BCL6, BCO1, BCOR, BEAN1, BEND4, BEND6, BEST1, BEST3, BGN, BHLHE40, BHLHE41, BICRAL, BIRC5, BLK, BMAL1, BMERB1, BMI1, BMP3, BMPER, BNC2, BOC, BORA, BRD10, BRD2, BSN, BST2, BTBD19, BTC, BTLA, BTN1A1, BUB1B, C10orf90, C12orf57, C12orf75, C17orf58, C1GALT1C1, C1QA, C1QB, C1QC, C1QL2, C1QTNF1, C1QTNF4, C1QTNF5, C1R, C1S, C1orf116, C20orf96, C2CD2, C4A, C5AR1, C6orf120, C6orf132, C7, CA10, CA4, CA9, CAB39L, CABP1, CABP7, CACFD1, CACNA1C, CACNA1D, CACNA1S, CACNA2D1, CADM3, CALCRL, CALD1, CALHM2, CALHM6, CALML4, CALR3, CAMK1D, CAMK2B, CAMK2D, CAMK2N1, CAMKK2, CAP2, CAPG, CAPN1, CAPN11, CAPN2, CAPN5, CAPRIN2, CARD8, CARHSP1, CARMIL2, CASP10, CASP6, CASP7, CAV1, CAV2, CAVIN3, CBARP, CBLIF, CBS, CBX2, CBX8, CCDC126, CCDC14, CCDC141, CCDC148, CCDC152, CCDC166, CCDC169, CCDC3, CCDC39, CCDC40, CCDC60, CCDC80, CCDC88B, CCDC91, CCDC9B, CCL19, CCL26, CCL5, CCN2, CCN3, CCN4, CCNA1, CCNA2, CCNB1, CCNF, CCNI2, CCNJL, CCNO, CCNY, CCR2, CCR5, CCS, CD109, CD14, CD1B, CD24, CD274, CD300LG, CD34, CD36, CD3D, CD40, CD44, CD48, CD63, CD7, CD74, CD79B, CD83, CD86, CD93, CD99, CD99L2, CDC14B, CDC20, CDC20B, CDC42EP2, CDC45, CDCA3, CDCA4, CDCP2, CDH12, CDH13, CDH19, CDH5, CDH6, CDHR3, CDK1, CDKN1C, CDKN2C, CDKN3, CDO1, CDR2, CDYL2, CEBPB, CEL, CELF2, CELF5, CENPE, CENPF, CENPH, CENPI, CENPL, CENPM, CEP192, CEP41, CEP57, CEP85, CERCAM, CERS1, CFAP119, CFAP418, CFAP52, CFAP54, CFAP57, CFAP74, CFAP99, CFC1, CFD, CFH, CFI, CFLAR, CGAS, CGNL1, CH25H, CHD2, CHD5, CHD9, CHDH, CHMP2B, CHRD, CHRDL1, CHRDL2, CHRM3, CHRNA1, CHRNA5, CHST11, CHST14, CHST3, CHSY3, CHTF8, CHURC1, CIB2, CIDEA, CILP, CIP2A, CIPC, CKAP2, CKS1B, CKS2, CLDN11, CLDN18, CLDN19, CLDN2, CLDN5, CLGN, CLIC2, CLIC3, CLMP, CLRN1, CLSPN, CLSTN3, CLTA, CLTC, CLU, CLVS2, CMC4, CMIP, CMKLR1, CMPK2, CMYA5, CNIH3, CNN2, CNNM1, CNNM2, CNP, CNR1, CNST, CNTFR, CNTN1, CNTN2, CNTNAP1, COL11A1, COL15A1, COL16A1, COL18A1, COL27A1, COL3A1, COL4A3, COL4A4, COL5A1, COL6A1, COL6A2, COL6A3, COL6A6, COL7A1, COL8A1, COLGALT2, COMP, COMTD1, CORO1C, CP, CPE, CPED1, CPLX2, CPNE1, CPNE8, CPPED1, CPXM1, CPXM2, CRAT, CREB1, CREB3L1, CREB3L2, CREG1, CREG2, CRHR2, CRIP1, CRISPLD1, CROCC, CRYBB3, CSF1, CSF2RA, CSGALNACT1, CSPG4, CSTA, CTDSPL2, CTH, CTIF, CTSB, CTSC, CTSK, CTSS, CTTNBP2, CTTNBP2NL, CTXN1, CUX1, CWH43, CX3CR1, CXCL12, CYB561A3, CYBA, CYBB, CYBRD1, CYP19A1, CYP2D6, CYP2R1, CYSLTR2, CYTH1, CYTH3, CYTH4, CYTIP, DAB1, DACH1, DACT1, DAGLA, DAPK1, DBF4B, DBN1, DBX2, DCHS1, DCK, DCLK1, DCLK2, DCN, DCTD, DCX, DDHD1, DDIT4, DDR2, DDX17, DDX60, DECR1, DEGS2, DENND2A, DEPDC1B, DEXI, DGAT2, DGKG, DGKH, DGKQ, DGLUCY, DHCR24, DHDH, DHH, DHRS11, DHRS12, DHRS3, DHRS4, DIAPH3, DIO3, DIPK1A, DIPK2A, DIPK2B, DISP2, DLGAP2, DLGAP3, DLGAP5, DMBT1, DMRT2, DMRTB1, DMTN, DNA2, DNAAF9, DNAH5, DNAJA1, DNAJC12, DNAJC18, DNAJC21, DNAJC27, DNAJC5, DNAJC6, DNAJC9, DNASE1L3, DNASE2B, DNM1, DNMT1, DOCK4, DOCK8, DOK4, DOK6, DPF3, DPT, DPY19L3, DPYSL3, DRAM1, DRD1, DRP2, DST, DTHD1, DTL, DUSP23, DUSP4, DUSP8, DUT, DYM, DYRK2, DYSF, E2F1, EBF3, ECM2, ECSCR, ECT2, EDAR, EDIL3, EDN3, EDNRA, EEF1B2, EEF1D, EEF1G, EEF2K, EEPD1, EFCC1, EFEMP1, EFHC1, EFHC2, EFR3B, EGFL6, EGR1, EGR3, EHBP1L1, EHD3, EHHADH, EIF3F, EIF3H, EIF5B, ELAPOR1, ELAVL2, ELF1, ELF3, ELFN1, ELK3, ELL2, ELMO3, ELMOD1, ELN, EMG1, EMILIN1, EMILIN3, EML6, EMP1, EMP2, ENDOD1, ENDOG, ENDOV, ENHO, ENPP2, ENPP3, ENPP6, ENTPD8, ENTREP1, EPCAM, EPDR1, EPHA8, EPHB3, EPHX2, EPSTI1, EPX, ERAP1, ERBB2, ERBIN, ERCC6L, ERG, ESAM, ESCO2, ESM1, ESR1, ESR2, ESRP2, ETFBKMT, ETS1, EVA1C, EVC, EVI2A, EXD2, EXO1, EXOC3L1, EXOC3L4, EXOSC6, EXTL1, F2R, F2RL2, F5, F7, FABP4, FABP5, FADS2, FAH, FAM107A, FAM110D, FAM131B, FAM13C, FAM162A, FAM169A, FAM177A1, FAM193A, FAM20A, FAM234A, FAM53B, FAM78A, FANCB, FANCE, FANCL, FAP, FAS, FASLG, FAT3, FAXDC2, FBLIM1, FBLN1, FBLN2, FBP2, FBXL22, FBXO28, FBXO48, FCER1G, FCER2, FCN2, FCRL4, FDFT1, FER, FERMT2, FES, FEZ1, FGF1, FGF16, FGF2, FGF20, FGFR1, FGFR3, FGFRL1, FGR, FHIP1A, FHL2, FHL3, FHOD1, FILIP1, FIRRM, FKBP10, FKBP11, FKBP7, FLI1, FLOT2, FLRT2, FLRT3, FLVCR2, FMR1NB, FN1, FNBP1, FNBP4, FNDC4, FNIP1, FOLR1, FOXD3, FOXG1, FOXL2, FOXM1, FOXO6, FOXP4, FRAS1, FREM1, FRMD6, FRMPD2, FRRS1L, FRY, FRZB, FSD2, FST, FSTL3, FTH1, FXYD6, FYN, FZD2, FZD6, GAA, GAB3, GABRA1, GABRA3, GABRB3, GAL, GAL3ST1, GALK1, GALM, GALNT1, GALNT10, GALNT14, GALNT17, GALT, GANC, GAP43, GAS1, GAS6, GASK1A, GATM, GBP1, GBX2, GCG, GCK, GCNA, GCNT2, GDF10, GDF3, GFOD1, GFRA2, GFRA4, GGT7, GHDC, GHR, GIMAP6, GINS1, GINS2, GK2, GLB1L, GLDC, GLI1, GLI2, GLIPR2, GLO1, GLT1D1, GLUL, GMIP, GMNN, GNA14, GNAQ, GNG10, GNLY, GOLIM4, GORASP1, GPATCH8, GPC2, GPM6B, GPNMB, GPR137B, GPR143, GPR155, GPR160, GPR161, GPR171, GPR174, GPR183, GPR20, GPR34, GPR4, GPR50, GPR63, GPR65, GPRC5B, GPX3, GPX7, GPX8, GRAMD2B, GRAPL, GRB14, GREB1, GREB1L, GREM2, GRIA1, GRIN3A, GRK5, GRK7, GRM4, GRM7, GRN, GRPR, GSN, GSTA4, GTF2IRD1, GUCA1B, GUCY1A1, GZMK, H1-10, H1-8, H2AX, HABP2, HACD4, HACL1, HAO2, HAPLN1, HAS2, HAUS1, HAVCR1, HCFC2, HCLS1, HCN4, HDAC4, HDAC9, HDGFL3, HEBP2, HECA, HECTD2, HEG1, HELB, HEMGN, HEPACAM, HEY1, HEY2, HGH1, HHIP, HHIPL1, HHLA2, HIC1, HIPK2, HIVEP1, HIVEP2, HIVEP3, HK2, HK3, HLA-DMA, HMGA2, HMGB1, HMMR, HNRNPA1, HNRNPA3, HNRNPDL, HOMER2, HOXA10, HOXA2, HOXA3, HOXA4, HOXA5, HOXB3, HOXB4, HOXB5, HOXB7, HOXC10, HOXC8, HOXC9, HPCAL1, HPF1, HPGD, HPSE, HPSE2, HRAS, HRH1, HRH2, HS3ST1, HSD17B3, HSF4, HSP90AA1, HSP90B1, HSPA5, HSPA8, HSPB7, HSPB8, HSPB9, HSPD1, HSPG2, HSPH1, HTR2A, HTR2B, HTR2C, HTRA1, HYAL1, ICOS, ICOSLG, IDH1, IDUA, IER5L, IFI30, IFI6, IFIH1, IFIT5, IFITM5, IFNAR2, IFNGR2, IFT38, IGF2BP2, IGF2R, IGFBP4, IGFBP5, IGFN1, IGLL1, IGSF10, IGSF3, IGSF6, IKZF1, IKZF5, IL15, IL17RC, IL18, IL18R1, IL1RAPL2, IL2RA, IL2RB, IL2RG, IL6R, IL6ST, IL7R, ILDR1, ILDR2, IMPA2, INF2, INHBA, INHBB, INO80D, INPP1, INPP4A, INPP5D, INPP5J, IPO4, IQGAP3, IRAG1, IRAK4, IRF1, IRF2, IRF2BP2, IRF5, IRF6, IRF7, IRF9, ISLR, ISM2, ISX, ITFG2, ITGA1, ITGA5, ITGA7, ITGA8, ITGAD, ITGAV, ITGB2, ITGB4, ITGB5, ITGB6, ITPR3, ITPRID2, ITPRIPL2, JAK2, JAK3, JAM3, JAML, JCAD, JPH3, JUP, KANK1, KANK3, KANK4, KAT2A, KAT2B, KAZN, KBTBD12, KCNA3, KCNA6, KCNAB2, KCNE4, KCNG2, KCNH2, KCNH8, KCNJ8, KCNK13, KCNK17, KCNK4, KCNK5, KCNK7, KCNMA1, KCNMB1, KCNQ3, KCNQ5, KCNS2, KCNT2, KCTD15, KDELR3, KDF1, KERA, KIAA0040, KIAA0319, KIAA0408, KIAA1217, KIAA1549L, KIAA1614, KIAA1755, KIAA1958, KIF14, KIF15, KIF18B, KIF20A, KIF24, KIF26A, KIF2A, KIF2C, KIF4B, KIF5C, KIFC2, KIRREL1, KLF10, KLF12, KLF2, KLF6, KLHDC10, KLHDC3, KLHDC8B, KLHL17, KLHL34, KLHL38, KLHL4, KLHL6, KMO, KMT2E, KNL1, KNSTRN, KNTC1, KPNA2, KREMEN1, KRT222, KRT23, KRT5, KRT7, KSR2, L2HGDH, L3MBTL1, L3MBTL3, LAG3, LAMA3, LAMB1, LAPTM4B, LAPTM5, LARP6, LCAT, LCP1, LCP2, LDB2, LDHD, LGALS3, LGI2, LGMN, LGR6, LHCGR, LHFPL1, LHFPL5, LHX6, LIF, LIG1, LIG4, LIM2, LIMS1, LIMS2, LIN28B, LIN54, LINGO1, LIPA, LIPE, LIPG, LMBR1L, LMOD1, LMTK1, LNPK, LOXL1, LOXL2, LOXL3, LPAR6, LPCAT3, LRG1, LRP1, LRRC1, LRRC15, LRRC17, LRRC27, LRRC32, LRRC3B, LRRC56, LRRC73, LRRC75A, LRRC9, LRRK2, LRRN4, LSAMP, LSM14B, LUM, LUZP1, LUZP2, LXN, LY6E, LY75, LY96, LYN, LYPD2, LYPD6B, LYVE1, MAB21L2, MAB21L3, MAD2L1, MADCAM1, MADD, MAFB, MAFK, MAMDC2, MAOA, MAOB, MAP3K1, MAP3K12, MAP3K14, MAP7, MAP7D2, MAP9, MAPK11, MAPK12, MARCKS, MARCKSL1, MARVELD1, MAST3, MATCAP2, MATK, MATN2, MATN3, MBD5, MBNL1, MBNL2, MBP, MCIDAS, MCM10, MCM2, MCM3, MCM4, MCM9, MCOLN3, MCTP1, ME3, MECR, MED13L, MED8, MEF2A, MEF2C, MEF2D, MEGF10, MEIOC, MEIS1, MEIS2, MELTF, MEOX2, METRN, MEX3A, MFAP2, MFAP5, MGAT4D, MGAT5B, MGLL, MGME1, MICAL1, MICALL2, MICU2, MID2, MIGA2, MILR1, MIMS1, MINAR1, MINDY4, MINDY4B, MITD1, MKI67, MKRN2, MKX, MLKL, MLLT3, MLLT6, MLXIPL, MME, MMP10, MMP11, MMP13, MMP16, MMP2, MMP28, MMRN2, MOB3C, MOCS3, MOGAT2, MOK, MOXD1, MPDZ, MPEG1, MPP3, MPPE1, MPZ, MPZL1, MPZL2, MRAP, MRC2, MRTFB, MS4A4A, MSMB, MSRB3, MST1, MST1R, MT-ATP6, MT-CO1, MT-CO2, MT-CO3, MT-CYB, MT-ND1, MT-ND2, MT-ND3, MT-ND4, MT-ND4L, MT-ND5, MT-ND6, MT3, MT4, MTCL2, MTCP1, MTFR2, MTMR11, MTNR1B, MTR, MTURN, MUC13, MUSTN1, MXD4, MXRA5, MXRA8, MYBL1, MYBPHL, MYC, MYCL, MYCT1, MYH11, MYL12B, MYL2, MYL3, MYLIP, MYO1B, MYO1D, MYO1F, MYO1G, MYO6, MYOCD, MYOF, MYOM2, MYOZ3, MYRF, MYSM1, MYT1L, MZB1, MZT2B, N4BP2L1, NAA30, NAAA, NAALAD2, NACA, NANOS3, NANS, NAPB, NAPRT, NCAM1, NCAM2, NCAPG, NCAPG2, NCAPH, NCF4, NCKAP5, NCS1, NDC1, NDC80, NDFIP2, NEDD4L, NEIL3, NEK2, NES, NETO1, NETO2, NEURL1, NEUROD1, NEXN, NFATC1, NFATC3, NFIC, NFIX, NFKB2, NFXL1, NGFR, NHLH2, NHS, NHSL2, NIBAN1, NIBAN2, NICOL1, NINJ1, NKAIN4, NKTR, NKX2-3, NLGN3, NLN, NLRC5, NLRP3, NMNAT3, NMRK2, NMUR1, NOS3, NOTCH1, NPAS2, NPC1, NPFFR2, NPHP3, NPL, NPR2, NPY1R, NPY2R, NQO2, NR1D1, NR2C2, NR2F1, NR2F2, NR4A3, NRIP1, NRIP2, NRN1, NRP2, NRROS, NRXN1, NSA2, NSDHL, NSMF, NT5C1B, NTF3, NTN3, NTNG2, NTSR1, NUDT13, NUDT15, NUF2, NUGGC, NUP88, OASL, OGDHL, OGN, OIT3, OLAH, OLFM1, OLFML1, OLFML2A, OLFML3, OPA1, OPCML, OPN1LW, OSGEPL1, OSMR, OSR1, OTOA, OTUD1, OTUD7A, OVOL3, P2RX1, P2RX6, P2RX7, P2RY14, P2RY2, P2RY6, P2RY8, P3H4, PADI3, PALLD, PALM2AKAP2, PALMD, PAN3, PANX3, PAPPA2, PAQR3, PAQR8, PARP3, PARVA, PARVG, PBK, PBX1, PBX3, PBX4, PCDH12, PCDH7, PCDHA1, PCDHGC3, PCF11, PCOLCE2, PCSK5, PDCD1LG2, PDE10A, PDE1C, PDE4B, PDE4D, PDE8B, PDGFC, PDGFD, PDGFRA, PDGFRB, PDIA2, PDIK1L, PDK1, PDLIM5, PDLIM7, PDZD2, PDZRN3, PDZRN4, PEAK1, PEAR1, PEBP4, PECAM1, PGBD5, PGGHG, PGM2L1, PGM5, PGPEP1, PGR, PGRMC1, PHIP, PHKA2, PHTF2, PHYHD1, PHYHIPL, PHYKPL, PIANP, PIAS2, PIAS4, PID1, PIEZO1, PIF1, PIGV, PIK3R1, PIK3R3, PIK3R6, PINLYP, PITPNM1, PITPNM3, PITX3, PKD1, PKIB, PKNOX2, PKP2, PLA1A, PLA2G10, PLA2G12A, PLAAT1, PLB1, PLBD2, PLCB4, PLCD1, PLCD3, PLCD4, PLCH1, PLCXD1, PLD1, PLD3, PLEK2, PLEKHA5, PLEKHA6, PLEKHB1, PLEKHD1, PLEKHG3, PLEKHH1, PLEKHN1, PLEKHO1, PLIN2, PLIN3, PLK1, PLP1, PLP2, PLPP3, PLPP4, PLPPR1, PLPPR3, PLSCR1, PLSCR5, PLTP, PLVAP, PLXDC2, PMAIP1, PMEL, PML, PNISR, PODXL, PODXL2, POFUT4, POGLUT3, POLD4, POLK, POLR3B, POMGNT2, PON1, POPDC2, POU2AF1, PPARGC1B, PPDPF, PPEF1, PPL, PPM1H, PPP1R12A, PPP1R1B, PPP1R1C, PPP1R9A, PPP2R2C, PPP4R4, PRC1, PRCP, PRDM1, PRDM12, PRDM5, PREPL, PRF1, PRICKLE2, PRKAA2, PRKCH, PRKG1, PRMT1, PRNP, PROS1, PROX1, PROX2, PRPH, PRR5, PRR7, PRRX2, PRSS12, PRSS35, PRTFDC1, PRUNE2, PRXL2A, PSME1, PSTPIP1, PTAFR, PTBP2, PTCHD3, PTCHD4, PTGER4, PTGES, PTGFRN, PTH2R, PTK6, PTPN6, PTPN7, PTPRC, PTPRD, PTPRQ, PTPRS, PTPRU, PTPRZ1, PTTG2, PUDP, PURA, PURG, PXDC1, PXYLP1, RAB11FIP2, RAB11FIP3, RAB11FIP4, RAB15, RAB17, RAB30, RAB5C, RAC2, RACGAP1, RAD51, RAD54B, RAI1, RALB, RALGPS2, RAP1A, RAP1GAP, RAP2A, RARA, RARRES1, RASA4B, RASAL3, RASGRF2, RASGRP1, RASL10B, RASSF1, RASSF2, RASSF9, RBBP6, RBFOX2, RBL2, RBM3, RBM38, RBM47, RBMS1, RBPJL, RBPMS, RCAN3, RCBTB2, RCSD1, RDH16, RECK, RELN, REM1, RETSAT, RFC3, RFX2, RFX5, RFX6, RGL1, RGL4, RGS1, RGS11, RGS14, RGS16, RGS18, RGS19, RGS5, RGS7BP, RHBG, RHOB, RHOG, RHOH, RHOJ, RHOQ, RHPN1, RICTOR, RIMS1, RIPK1, RIPOR1, RNASE6, RNF128, RNF150, RNF152, RNF157, RNF169, RNF170, RNF19B, RNF207, RNF212, RNFT1, RNFT2, ROBO1, ROBO4, ROR1, ROR2, RPGR, RPL12, RPL13, RPL15, RPL17, RPL18A, RPL19, RPL21, RPL22, RPL23, RPL24, RPL26L1, RPL27, RPL27A, RPL29, RPL3, RPL31, RPL34, RPL35, RPL35A, RPL36, RPL36A, RPL37, RPL37A, RPL39L, RPL4, RPL5, RPL8, RPLP1, RPS10, RPS11, RPS12, RPS13, RPS14, RPS15, RPS15A, RPS16, RPS17, RPS21, RPS23, RPS24, RPS26, RPS27, RPS28, RPS29, RPS3, RPS4Y1, RPS6, RPS6KA5, RPS6KB2, RPS7, RPS8, RPSA2, RRBP1, RREB1, RRM2, RSAD2, RSKR, RSPH9, RSPO1, RSPO2, RSPO3, RTKN, RTN1, RTN4R, RTN4RL1, RTN4RL2, RUFY4, RUMY1, RUNX1, RUNX1T1, RXFP1, RXFP2, S100A10, S100A11, S100A16, S100A6, S1PR1, SACK1D, SACS, SALL4, SAMD14, SAMD9L, SAMSN1, SARDH, SASH3, SAXO2, SCARA3, SCARA5, SCARF1, SCARF2, SCD5, SCN1A, SCN2A, SCN3B, SCN4B, SDC3, SDK2, SELE, SELENBP1, SELENOW, SEMA3B, SEMA3D, SEMA3F, SEMA4G, SEMA6A, SEMA6C, SERPING1, SERPINH1, SERTAD2, SESN3, SETBP1, SEZ6L, SFMBT2, SFR1, SFRP5, SFT2D3, SFTPA1, SFXN3, SGCB, SGCD, SGCG, SGK1, SGK2, SGMS1, SGSM3, SH2D1A, SH2D1B, SH2D4B, SH3BGRL, SH3BP1, SH3D19, SH3GL2, SH3KBP1, SH3PXD2A, SH3RF1, SH3TC2, SHANK2, SHANK3, SHCBP1, SHE, SHISA4, SHISA6, SHISAL1, SHPK, SHTN1, SIDT1, SINHCAF, SIPA1, SIRAL1, SIRT1, SKA3, SKOR2, SLAIN1, SLAMF1, SLAMF8, SLBP, SLC12A5, SLC12A8, SLC14A2, SLC15A1, SLC15A5, SLC16A2, SLC16A6, SLC16A7, SLC17A9, SLC1A1, SLC1A2, SLC24A3, SLC24A4, SLC25A15, SLC26A7, SLC2A6, SLC2A8, SLC2A9, SLC30A10, SLC30A7, SLC30A8, SLC31A2, SLC35F2, SLC35F3, SLC35G1, SLC37A4, SLC38A1, SLC38A2, SLC39A12, SLC40A1, SLC43A3, SLC45A1, SLC46A3, SLC49A3, SLC4A2, SLC4A7, SLC5A11, SLC5A8, SLC60A1, SLC66A1, SLC66A3, SLC6A11, SLC6A15, SLC6A4, SLC6A6, SLC7A2, SLC8A1, SLC8B1, SLC9A1, SLC9A5, SLC9A9, SLCO1A2, SLCO2B1, SLCO4C1, SLIT1, SLIT2, SLITRK5, SLITRK6, SMAP2, SMARCC2, SMC2, SMC4, SMIM14, SMOC1, SMOC2, SMPD1, SMPD2, SMPDL3A, SMTN, SNAI2, SNAPC5, SNED1, SNTA1, SNX1, SNX21, SNX22, SNX5, SOBP, SOCS5, SORBS1, SORCS2, SOSTDC1, SOX10, SOX13, SOX7, SPACA9, SPAG16, SPAG5, SPART, SPATA13, SPC25, SPEG, SPHKAP, SPI1, SPMIP2, SPNS2, SPON1, SPON2, SPRY2, SPTB, SPTLC3, SRD5A2, SREBF1, SREK1IP1, SRSF5, SRSF6, SRXN1, SSBP3, SSBP4, SSH3, SSPN, SSTR4, SSX2IP, ST6GALNAC1, ST6GALNAC6, ST8SIA1, ST8SIA4, STAB1, STAB2, STAC, STARD13, STARD4, STAT1, STAT6, STBD1, STIM1, STK17A, STMN1, STMN2, STRBP, STRIP2, STS, STUM, STX1A, STX7, SULF1, SULT1B1, SULT1C3, SULT1E1, SV2C, SYBU, SYK, SYNC, SYNGR3, SYNPO2, SYT1, SYT10, SYT7, SYTL5, TACC3, TAF1D, TAF4B, TAFA2, TAFA3, TAGAP, TAGLN2, TAL1, TAMALIN, TAP1, TAP2, TAPBP, TAPBPL, TASL, TBC1D24, TBC1D8, TBKBP1, TBXA2R, TCEA3, TCEANC, TCF21, TCF24, TCF3, TCF4, TCF7L1, TCF7L2, TCIM, TCN2, TEAD1, TEAD3, TECTB, TEK, TENM2, TENM3, TENT5A, TESC, TET2, TET3, TEX11, TEX9, TFAP2A, TFEC, TGFB1, TGFB3, TGFBI, TGFBR1, TGFBR2, TGFBR3, TGIF1, TGM2, TGS1, THEM4, THPO, THRA, THSD7A, THY1, TIAL1, TIE1, TIFA, TIMP2, TIMP4, TINAGL1, TIPARP, TIPE3, TJP3, TK1, TLL1, TLR2, TLR4, TLR5, TLR7, TM7SF3, TMEFF2, TMEM119, TMEM130, TMEM132A, TMEM132D, TMEM132E, TMEM144, TMEM156, TMEM171, TMEM178B, TMEM184A, TMEM198, TMEM200B, TMEM204, TMEM215, TMEM237, TMEM242, TMEM243, TMEM255B, TMEM26, TMEM268, TMEM35B, TMEM45A, TMEM71, TMEM86A, TMEM98, TMLHE, TMPRSS13, TMPRSS4, TMPRSS5, TMT1A, TMTC3, TMTC4, TMX3, TNFAIP2, TNFRSF10B, TNFRSF11A, TNFRSF13B, TNFRSF18, TNFRSF1A, TNFRSF4, TNFSF11, TNFSF15, TNK2, TNS1, TNS2, TNS3, TNXB, TOM1L1, TOMM34, TOP2A, TOP2B, TOX, TOX2, TP53, TP53I11, TP53INP1, TP73, TPBG, TPH1, TPPP3, TPT1, TPTE, TPX2, TRADD, TRAIP, TRANK1, TRAT1, TREM2, TRHDE, TRIM35, TRIM41, TRIM47, TRIM65, TRIM67, TRIM71, TRMT61B, TRNAU1AP, TRPC4, TRPC5, TRPC6, TRPM6, TRPS1, TRPV2, TRPV3, TRPV6, TSHZ1, TSPAN4, TSPAN7, TSPEAR, TSPOAP1, TSTD1, TTC14, TTC29, TTC39B, TTLL10, TUFT1, TUSC3, TUT4, TVP23A, TWF1, TWIST1, TWIST2, TXN, TYMS, UAP1L1, UBA7, UBAP1, UBAP2, UBASH3A, UBASH3B, UBE2U, UBTF, UCHL1, UCK1, UCK2, UFL1, UGT2A1, UHMK1, UHRF2, UNC13B, UNC5D, UNC93B1, UNCX, UPF3A, UPK3A, USHBP1, USP35, USP44, UST, VASP, VAT1L, VCAM1, VEGFD, VEZF1, VGLL4, VHL, VIP, VIPR2, VIT, VLDLR, VOPP1, VPS26B, VPS9D1, VRK3, VSIG10L, VSIR, VSNL1, VSTM2L, VSTM4, VWF, WDHD1, WDR1, WDR27, WDR6, WDR90, WNK4, WNT4, WSB1, WSCD1, WWTR1, XAF1, XK, XKRX, XPA, YBX3, ZBTB14, ZBTB2, ZBTB34, ZBTB37, ZBTB39, ZBTB47, ZBTB7A, ZBTB7C, ZCCHC14, ZCCHC24, ZCCHC8, ZDHHC8, ZEB1, ZEB2, ZFHX3, ZFHX4, ZFP36L2, ZFR2, ZHX2, ZMYND11, ZNF148, ZNF185, ZNF212, ZNF236, ZNF362, ZNF366, ZNF385B, ZNF395, ZNF423, ZNF438, ZNF462, ZNF467, ZNF469, ZNF503, ZNF521, ZNF608, ZNF618, ZNF622, ZNF654, ZNF711, ZNF76, ZNF821, ZNF827, ZNFX1, ZP1, ZP3, ZPLD1, ZSWIM5, ZSWIM6
Column: mmc2.xlsx-Sheet1-Unnamed_2

Genes (305): ABCA9, ABHD4, ACSM4, ADAMTS1, ADAMTS18, ADAMTS7, ADGRD1, AGTR1, AICDA, AKAP7, ALB, ALK, ALPK1, ANTXR1, ANXA2, APELA, AR, ARHGAP22, ARHGEF26, ARID5A, ASIP, ASPG, ATP13A4, ATP6V0A4, AVPR1A, B4GALT4, BEND4, BHLHA15, BLACAT1, BNIP3, BST2, C12orf75, C17orf113, C1QTNF2, C2CD4A, C5AR1, CAPN6, CASR, CBLN2, CBLN3, CCDC141, CCNA1, CD34, CD36, CDC42EP1, CDH12, CDHR5, CDK18, CEBPD, CEP15, CFC1, CH25H, CHST13, CIDEC, CKMT1B, CLCN1, CLDN11, CLIP4, CLRN1, CMYA5, CNIH3, COL13A1, COL14A1, COL1A1, COL27A1, COL6A3, COL8A2, COMTD1, CORO2B, CPEB1, CREB5, CRHR1, CRISPLD2, CRY2, CSGALNACT1, CTAGE1, CTNNA3, CTSV, CXCL12, CXCL14, CXCR4, DCDC2, DGAT2, DNAH10, DNAH5, DUSP4, EDNRA, ELFN1, ELN, ELOVL3, ENTPD1, ENTPD8, EPHA5, EPHX2, EPM2A, ERCC6L, ESPN, ETV4, FAIM2, FAM107B, FAM20C, FAM43A, FAT4, FBN3, FERMT3, FGA, FGF13, FKBP5, FOSL2, FOXO6, FRAS1, FST, FZD10, GABRP, GALNT14, GBE1, GDF7, GDPD4, GEM, GFRA1, GFRA2, GHRHR, GJB2, GLIPR2, GLUL, GNA14, GPT2, GREM2, GRHL1, GRIA4, GRIN2A, GSTA4, HBEGF, HEPH, HHAT, HHATL, HHIPL2, HOMER1, HSF4, HSPB8, IFIT5, IGF1, IGF2, IGFBP4, IGSF3, IL18R1, IMPA2, INSYN1, ITGB6, ITPR3, KCNA6, KCNE3, KCNG2, KCNH6, KCNIP1, KCNJ1, KCNJ16, KCNJ3, KCNK3, KCNQ2, KCNQ5, KIF20A, KIF26B, KIT, KREMEN1, KRT7, LAMA2, LMOD1, LONRF3, LRIG1, LRP8, LRRC31, LRRC75A, LRRIQ4, LUM, LVRN, LYPD1, MCTP2, MFAP2, MFAP5, MICAL2, MMEL1, MSC, MXRA5, MYBPC3, MYL4, MYOCD, NEFL, NFIL3, NPBWR2, NPFFR2, NPPC, NPTX2, NR5A2, NRXN3, NT5C1B, NT5DC3, NUAK2, OAF, OPRM1, P2RY2, P2RY6, P4HA2, PALMD, PAPSS2, PDGFRB, PDK4, PDLIM4, PDXK, PDZRN4, PER2, PHAF1, PHKA2, PHYHIPL, PIK3R6, PIM3, PIWIL1, PKIG, PLBD1, PLCXD1, PMEPA1, POMGNT2, POU1F1, PRR5, PRRX2, PRSS35, PSPC1, PTGFR, PTGS2, PTPDC1, PTPRU, RANBP3L, RAPGEF5, RASGEF1A, RBBP8NL, RBM44, RD3, RGS6, RND2, RNF169, RRAD, RSPO2, RTEL1, S100A11, SBSPON, SCT, SEC14L5, SFRP1, SH2D1B, SH2D4B, SHISAL1, SLC16A6, SLC1A6, SLC24A5, SLC26A4, SLC35F1, SLC43A2, SLC47A1, SMIM5, SMOC2, SNCA, SPON2, SRRM4, SSTR2, SSTR5, ST8SIA2, STAC, STIP1, STRA6, SUGCT, SYNPO2, SYPL2, SYTL1, TAAR1, TAFA4, TBXAS1, TGFBI, TM4SF19, TMEM200A, TMT1A, TNFRSF6B, TOM1L1, TP53INP1, TRAIP, TRIB1, TRIM47, TRPA1, TRPM1, TUBAL3, UBASH3B, UGT2A1, UMODL1, UNC5C, VILL, VSNL1, WEE1, WIF1, WNT5A, WNT9A, ZBTB7C, ZDHHC2, ZMAT4, ZNF385B, ZNF804B, ZP4
Column: mmc3.xlsx-Sheet1-Unnamed_2

Genes (229): AAAS, ABCA12, ACAT2, ADAMTS15, ADCY6, ADORA2B, AFMID, ANKRD9, AP1S3, APOF, AQP7, ARFGEF2, ARID3A, ARMC1, ARVCF, ASPG, ATP13A3, ATP6V0A4, AXIN2, B4GALNT4, BACH2, BAIAP2L2, BBS2, BCKDHA, BCLAF3, BDKRB1, BMAL2, BNIP3, BUB1, C4orf33, CACFD1, CAPN11, CARHSP1, CBLIF, CBX2, CCNY, CD28, CD79B, CEP76, CERS6, CFAP90, CHRD, CIDEA, CLCN3, CNN3, COQ10B, COQ4, CPT1A, CTR9, CYP7B1, DGKQ, DHDH, DHRS3, DIPK2B, DNAJC12, DOCK9, DPEP2, DRAXIN, DRC8, DUOX1, EGFL7, EML3, EPCAM, ESPN, ESYT2, ETNK2, FBLN1, FBXO46, FBXO8, FHIP2A, FOXK1, FYCO1, G6PC1, GABRQ, GALNT2, GFRA3, GIN1, GJA4, GJB6, GK2, GLT1D1, GNMT, GNPNAT1, GPT2, HACE1, HIC1, HNF4G, HORMAD2, HSD17B7, HSPG2, IAH1, IFI30, IFI35, IGFBP1, IGFBP2, IGFBP5, IL1B, INHBA, IPPK, IQGAP2, ISYNA1, ITPR3, KANK1, KANK3, KHK, KIF21A, LIMA1, LLGL2, LRRK2, LYPLA1, MAL2, MAP1LC3A, MAT1A, MBTD1, MECOM, MEX3D, MGAT3, MIB2, MID1IP1, MID2, MMP9, MON1A, MOSPD1, MOV10, MRAP, MRPL38, MST1R, MTFR1, MTSS2, NAXE, NDUFA11, NDUFA6, NDUFB11, NECTIN3, NIBAN2, NPTXR, NT5C2, NUDT1, OSBP2, PACSIN1, PBDC1, PCDHGC3, PCK1, PCMTD1, PDCD4, PDE8A, PDXK, PHETA2, PIK3C2B, PLAAT1, PLCXD1, PLPP3, PNPLA2, PNPLA8, PPARGC1A, PPAT, PPDPFL, PPIP5K2, PPP1R3B, PPP1R3C, PRELP, PSAT1, PSEN1, PSMG2, PTGDS, PTPRG, QNG1, QSOX1, RASGEF1A, RASL11A, RDH16, RETREG1, RFX5, RIMBP2, RNASEK, ROGDI, RPS27L, RPS6KC1, SCLT1, SERPINA10, SH3BGRL2, SLC16A10, SLC16A5, SLC25A25, SLC25A33, SLC35E4, SLC38A4, SLC39A5, SLC43A2, SLC51A, SLC6A4, SMYD3, SNX21, SOS1, SOS2, ST3GAL1, ST6GALNAC6, ST8SIA5, STMN1, STS, SYF2, SZRD1, TAPBP, TARS2, TDO2, TESMIN, TGFB1, TINAGL1, TK1, TLCD1, TMEM119, TMEM132B, TMEM267, TMEM86A, TPGS2, TPPP, TRIM23, TRIM33, TRPM5, TSNAXIP1, UGT8, UNC13C, UQCC1, USP36, VAV3, VIPR1, VWF, XBP1, YES1
Column: mmc4.xlsx-Sheet1-Unnamed_2

Genes (190): A2M, ABCA9, ACCSL, ADAMTS20, AGTPBP1, AOC3, ASB1, ATP8B3, BAG2, BAG3, BAIAP2L2, BDNF, BGLAP, BUB1, C1S, CA4, CA8, CALR, CAMKK1, CARD11, CBFB, CCDC148, CCN2, CD24, CDC37, CECR2, CEP15, CEP192, CFAP69, CFAP99, CHAC1, CISH, COL26A1, COL27A1, COL8A1, CPED1, CREB5, CRELD2, CX3CL1, CYP26B1, CYP27C1, DDIT4, DHX58, DNAH9, DNAJA1, DNAJA4, DNAJB1, DNAJB6, DNAJB9, EDAR, EIF4E3, ELOVL3, ENPP1, ERCC6L, ETV5, FAM107A, FAM135B, FANCC, FAT4, FERMT3, FIBIN, FKBP4, FKBP5, FREM1, GNG13, GNRH1, GPX1, HABP4, HCK, HERPUD1, HNMT, HOPX, HPGDS, HSP90AA1, HSP90B1, HSPA2, HSPA4, HSPA5, HSPA8, HSPB1, HSPB8, HSPB9, HSPH1, IFFO1, IL22RA2, IRF7, KAT2A, KCNG2, KCNJ8, KCNK4, KIF20A, KLHL35, LAMA3, LMO7, LRRIQ1, MAFA, MAMDC4, MANBA, MANF, MAP2K6, MAS1, MCM10, MEGF11, MKI67, MLPH, MMRN2, MRAP, MTHFD1L, MTHFD2, MYO7A, MYOC, NIBAN2, NOS3, NXNL2, P3H3, PAPSS2, PASD1, PCNT, PDE6B, PDIA2, PDIA4, PDIA6, PDK4, PGA5, PI16, PIK3R6, PIWIL1, PJVK, PODXL, PPP1R3D, PRC1, PRKAA2, PROC, PSME1, PYCR1, RAB25, RAB2B, RBP1, RCN1, RHOF, RSPH1, RSPO4, SCARF2, SDF2L1, SDR42E2, SEMA3C, SENP8, SERINC4, SERPINH1, SESN1, SH3BGR, SHE, SKIC8, SLC22A3, SLC2A12, SLC3A1, SLC7A3, SMPDL3A, SMU1, SPMIP6, SPRY4, STBD1, STC2, STIP1, SYN3, SYNDIG1L, TACR1, TAFA1, TAPBPL, TCF3, TM4SF19, TMC3, TMEM174, TMEM204, TMEM74, TNFRSF10B, TNFRSF18, TRDN, TRPC4, TSHZ2, TSPAN18, TTR, TUFT1, TULP1, UNC13D, VSX1, VWA3A, WNT2B, XBP1, ZBTB32
Column: mmc5.xlsx-Sheet1-Unnamed_2

Genes (181): ABCA1, ABCA8, ABCC10, ABHD12, ACP5, AK8, ANK2, ARGLU1, AS3MT, ASIP, ASPG, ATRX, BUB1, C12orf57, C17orf58, C1QL2, C1QTNF4, CACFD1, CACNA1D, CALD1, CASP10, CBARP, CBX2, CCDC60, CCNA1, CD44, CD83, CEP15, CERCAM, CHDH, CHRM3, CHRNA1, CHRNA5, CLIP4, CLRN1, CMC4, CMYA5, COL13A1, COMTD1, COQ10B, CRISPLD1, CTSC, CTSS, CTTNBP2, CYP19A1, DBN1, DHH, DNASE2B, EHD3, FAM78A, FCRL4, FERMT3, FZD10, GAL, GDF7, GOLIM4, GPR137B, GPR143, GPR161, GPR174, GREB1L, GTF2IRD1, GZMK, H1-10, HHIPL1, HPF1, HSP90AA1, HSP90B1, HTRA1, IAH1, IL6ST, INPP5J, IPPK, IRF7, JAK3, KCNE3, KCNJ8, KCNK7, KDF1, KIAA0408, KIF15, KIF20A, KIRREL1, KLF10, KNSTRN, KPNA2, KRT23, L3MBTL1, LCAT, LGI2, LIN28B, LIN54, LIPA, LRG1, LRRC1, LRRC15, LXN, MAB21L2, MAFA, MAP3K12, MARCKSL1, MID2, MTMR11, MTSS2, MXRA8, MYH11, NDUFA11, NETO2, NOS3, NSA2, OGN, OSMR, P2RX6, P3H4, PDCD4, PDIA2, PDXK, PHAF1, PIAS4, PIGV, PLTP, PNPLA2, PPARGC1A, PPL, PPP1R9A, PRC1, PRCP, PTAFR, PTK6, PTPN7, RAB15, RAC2, RAP2A, RIMBP2, RPL12, RPL23, RPS29, SDC3, SDK2, SDR42E2, SH3BGRL2, SH3D19, SH3RF1, SHANK2, SLC25A25, SLC26A4, SLC2A6, SLC35G1, SLC45A1, SNAI2, SOCS5, SOS1, SSH3, SSX2IP, STRBP, STS, SYT7, TESC, TEX9, THSD7A, TLR7, TMC3, TMEM119, TMEM204, TMEM267, TNFRSF10B, TNFRSF18, TNS3, TPH1, TRPA1, TRPV6, TULP1, VOPP1, VSX1, YES1, ZBTB7C, ZHX2, ZNF236, ZNF385B, ZP3, ZSWIM6
Column: mmc10.xlsx-Sheet1-Unnamed_3

Genes (39): AIPL1, AK8, CEL, CEP15, CHIC1, COL13A1, CTSS, EPS8L3, FZD10, GDF7, GJD4, HSP90AA1, KCNE3, MTSS2, NDUFAF1, NDUFAF2, NSA2, OSCP1, OTULINL, PHOSPHO2, PNPO, PRC1, RAC2, RIMBP2, RPL12, RPL23, RPS29, SCNN1A, SDR42E2, STRIP1, TLR7, TRPA1, TRPM8, TRPV3, TTC1, TULP1, UNC45B, WNT1, ZNF385B
Column: mmc11.xlsx-Sheet1-Unnamed_2

Genes (39): AIPL1, AK8, CEL, CEP15, CHIC1, COL13A1, CTSS, EPS8L3, FZD10, GDF7, GJD4, HSP90AA1, KCNE3, MTSS2, NDUFAF1, NDUFAF2, NSA2, OSCP1, OTULINL, PRC1, RAC2, RIMBP2, RPL12, RPL23, RPS29, SCNN1A, SDR42E2, SOS1, STRIP1, STS, TLR7, TRPA1, TRPM8, TRPV3, TTC1, TULP1, UNC45B, WNT1, ZNF385B
Column: mmc11.xlsx-Sheet1-Unnamed_5

Genes (37): ADRB3, AIPL1, AK8, CEL, CFAP418, CTSS, EPS8L3, FZD10, GDF7, GJD4, GLT1D1, HSP90AA1, IRF7, MTSS2, NDUFAF2, NSA2, OSCP1, PNPLA2, PPARGC1A, RAC2, RBP3, RPL12, RPL23, RPS29, SCNN1A, STRIP1, STS, SYCP2, TLR7, TOMM6, TRPA1, TRPM8, TULP1, UNC45B, WNT1, ZNF414, ZNRF3
Column: mmc11.xlsx-Sheet1-Unnamed_8

Genes (38): ADRB3, AIPL1, BHLHA15, CCDC60, CD44, CEL, COL13A1, CTSS, FYB2, FZD10, GDF7, HSP90AA1, KCNE3, LCAT, NDUFAF2, OSCP1, PDIA2, PDXK, PNPLA2, PPARGC1A, PRC1, RAC2, RBP3, RIMBP2, RPL12, RPS29, SCNN1A, SDR42E2, SOS1, STS, TLR7, TMC3, TRPA1, TRPM8, TULP1, UNC45B, WNT1, ZNF385B
Column: mmc11.xlsx-Sheet1-Unnamed_11

Paper: PMC13636446
